Paper: PMC6996982
Gene lists read by software from the paper's tables and supplementary files (Rummagene). Names were converted to human gene symbols, whatever the organism studied; row order is not kept.

Column: TCA-11-336.nxml--Unnamed_0
Caption: tool was applied to detect the DEGs, using adjust P‐value < 0.05 and |logFC| ≥**1**  Twenty‐six differently expression genes discriminate FTC from PTCGeneSERPINA1TIMP1PDLIM4IGFBP6CXCL2TACSTD2METG0S2DUSP5CYP1B1LUMLAMB3CHI3L1ARNTLSLPIPROS1FN1SFTPBCST6KLK10KRT19MUC1CITED1IGLC1TPODIO1
Genes (25): BMAL1, CHI3L1, CITED1, CST6, CXCL2, CYP1B1, DIO1, DUSP5, FN1, G0S2, IGFBP6, KLK10, KRT19, LAMB3, LUM, MET, MUC1, PDLIM4, PROS1, SERPINA1, SFTPB, SLPI, TACSTD2, TIMP1, TPO
